Paper: PMC6133969
Gene lists read by software from the paper's tables and supplementary files (Rummagene). Names were converted to human gene symbols, whatever the organism studied; row order is not kept.

Column: 41525_2018_65_MOESM1_ESM.docx-0-gene
Caption: PGx-based decision support tools (DSTs) on the market utilizing different genetic panels (Supplementary Table **1**)  Supplementary Material
Genes (52): CYP2C19, CYP3A5, ADRB2, UGT1A1, ANKK1, MTHFR, BDNF, CYP2C9, SLC28A3, HTR1A, GRIK1, VKORC1, CYP4F2, UGT1A4, TPMT, DRD2, UGT1A6, PRKCA, SLC6A4, ABCB1, ANK3, COMT, CYP2C8, G6PD, FKBP5, NUDT15, HLA-B, C11orf65, APOE, DPYD, ADD1, FDPS, CYP2B6, CYP1A2, HTR2A, CACNA1C, MC4R, GNB3, GLP1R, ATIC, F5, OPRM1, SLC47A2, CYP2A6, CYP3A4, NR4A2, GRIK4, HTR2C, ABCG2, F2, DPP6, SLCO1B1
